Paper: PMC8176593
Gene lists read by software from the paper's tables and supplementary files (Rummagene). Names were converted to human gene symbols, whatever the organism studied; row order is not kept.

Column: 13104_2021_5635_MOESM2_ESM.xlsx-mRNA-miRNA_BvsA-Unnamed_4
Caption: analysis along with miRNAs significant according to criteria limma p < 0.01 and |FC|≥ 1.**2**  Additional file 2: Table S2A–C. mRNA/miRNA expression pairings. Negatively correlated mRNA/miRNA pairs identified by IPA Target Filter analysis at Time Point B vs A, Time Point C vs A and Time Point C vs B are presented in Table S2A-C, respectively
Genes (16): ANKRD12 BAZ2B C19orf12 CEMIP2 CS DISP3 FBXW7 FGF18 GPCPD1 H2AX HOXC10 MMP19 PGAM5 RNF187 SYS1 TMEM161A

Column: 13104_2021_5635_MOESM2_ESM.xlsx-mRNA-miRNA_CvsA-Unnamed_4
Genes (16): ACAT2 ADGRB3 CCND2 CPEB2 DCAF7 EVX2 GPCPD1 HIPK2 IKZF1 LBR LIX1L MEX3B NCAPD2 PI4KB RAB23 UBE2G1

Column: 13104_2021_5635_MOESM2_ESM.xlsx-mRNA-miRNA_CvsB-Unnamed_4
Genes (28): ACAT2 ADGRB3 ADM2 AJAP1 CAMK2A CAMK2B CEMIP2 CLSTN2 CPA4 CPN2 CX3CL1 GRK7 HOXC10 KIAA2013 KLHDC10 LTA MEX3B MTRES1 MYOZ3 PERM1 PRDM12 PRTN3 PSD PWWP3B SHANK2 TFF2 VWC2 ZSCAN10

Column: 13104_2021_5635_MOESM1_ESM.xls-BvsA_significant_mRNAs-Unnamed_2
Caption: Table **1**  Additional file 1: Table S1A–C. Differentially Expressed mRNAs according to limma p < 0.01. These tables list mRNAs found to be differentially expressed according to limma p < 0.01 for one or more of the contrasts (Time Point B vs Time Point A, Time Point C vs Time Point A, and Time Point C vs Time Point B). This is the complete list of genes used in IPA pathway analysis. mRNAs highlighted in yellow have fold change ≥ 1.3
Genes (91): ABRA ALOX5AP ANKRD12 ATP5MC2 BAZ2B BSN C11orf68 C19orf12 C8orf74 CCNJ CDC26 CDPF1 CEMIP2 CEP43 CFAP54 CLIC3 CLUL1 COMMD10 COP1 CREB3 CS CSRP2 DISP3 DMAC2 EFCAB3 ELF2 FBXW7 FGF18 FSHR FXN GATAD2B GPCPD1 GPR87 H2AX HMGB2 HOXC10 IFNGR1 IL17F IL2RB IMP4 ING3 IRAG2 KDM7A KLHL2 KRT74 KRT75 LIX1L MAGED1 MMP19 MRPL4 MTIF2 NDUFS8 NELFA OCEL1 OSGEP PAFAH1B3 PGAM5 PIP PRCC RAC2 RASAL1 RB1CC1 RELA RLF RNF187 RNMT RPUSD3 SENP5 SHC1 SLC10A6 SLC13A3 SLC25A3 SMCHD1 SPON2 SPR SRRM1 SULT2B1 SYS1 TECR TLNRD1 TMEM109 TMEM161A TNFSF18 TRMT5 UBE2G1 USP49 WFDC8 ZNF622 ZNF700 ZNF768 ZRANB2

Column: 13104_2021_5635_MOESM1_ESM.xls-CvsA_significant_mRNAs-Unnamed_2
Genes (97): ACAT2 ADAM29 ADGRB3 AHSA1 AKR1C3 ALDH1A3 APBA3 ARL9 ATF1 BMPER BOLA1 C14orf119 CARNMT1 CCND2 CDK2 CDS2 CLIC3 CNPY2 COMMD10 CPEB2 CPXM2 CSTF2T DCAF7 DGAT2L6 DNAJC16 DNAJC28 ERAS EVX2 F2 FAM199X FAM78A GEMIN6 GJC3 GOT1 GPCPD1 H2BC26 HDAC1 HIPK2 HORMAD2 HPF1 HTR7 IKZF1 IL2RB INPP5D JMJD1C KRTAP12-2 KRTAP20-3 LBR LIX1L LRRC41 LRRC8A LRRTM2 MED12 MEX3B MIMS1 MON1A NCAPD2 NFATC2 NPAP1 NUP188 OCEL1 OR14K1 OR1J2 OR2A5 OR2Y1 OR5F1 PARP1 PI4KB POLR1A RAB23 RAI1 SEPTIN14 SIGIRR SLC10A6 SLC15A5 SLC35D4 SLC41A1 SMUG1 SPIN1 SPON2 STIP1 TCF19 THAP11 TRMT10A TSPAN14 UBAP2L UBE2G1 UBQLN4 USP11 VSNL1 WDR47 WEE1 XRCC5 ZC3H18 ZNF211 ZNF473 ZSCAN22

Column: 13104_2021_5635_MOESM1_ESM.xls-CvsB_significant_mRNAs-Unnamed_2
Genes (134): ACAT2 ADAM29 ADGRB1 ADGRB3 ADM2 AJAP1 AK9 ALDH1A3 ANKRD13B ARL9 ARMC12 BSN C11orf86 C1QTNF12 CAMK2A CAMK2B CARNMT1 CEMIP2 CHGA CHRD CHST5 CLSTN2 CPA4 CPN2 CSRP2 CX3CL1 CYP21A2 DBH DMRTA1 DYNLT2B DZIP1L EFCAB3 EFNA1 EFS EGFL6 EGR4 ELK1 EMILIN3 FAM78B FZD10 GABRD GJB2 GJC3 GPR32 GRK7 GRM1 GTF2IRD1 HOXB13 HOXC10 HPCA HPF1 HSD11B1L HSPBP1 HTR3E IGSF9B IL25 IQGAP3 IRX3 IVL KERA KIAA2013 KLHDC10 KLK8 KRT7 LBX1 LCE3D LHFPL4 LMCD1 LOXL1 LRRC8E LTA LYZL2 LYZL4 MCAM MESP2 MEX3B MPV17L MTRES1 MYLK3 MYOZ3 NANOS1 NDUFS4 NEU4 NKIRAS1 NPW NUDT8 OPN4 OR4A15 OR6B1 OSR1 PCDHB10 PERM1 PNMT PRDM12 PROKR2 PRR22 PRR23B PRSS54 PRTN3 PSD PWWP3B RASAL1 RNASE13 RNF144B RPS9 RTL1 SEC14L1 SFPQ SFTPB SH3BGR SHANK2 SHLD2 SHROOM2 SLC30A10 SLC35F4 SLC5A9 SPATC1 SPRY4 ST6GALNAC4 STAB2 STKLD1 SULT2B1 TENM2 TEX47 TFF2 TGIF2LX TMEM61 VWC2 ZFHX4 ZNF296 ZNF575 ZNF678 ZSCAN10 ZXDA

Column: 13104_2021_Article_5635.nxml--Symbol
Caption: Table 1 lists participant characteristics and Table **2**  Differentially expressed mRNA transcripts in cortisol respondersB vs ARNU6-82PZRANB2SPON2AKR1C3GOLGA8DPTCF19RPS9TGIF2LXRNF144B
Genes (7): AKR1C3 RNF144B RPS9 SPON2 TCF19 TGIF2LX ZRANB2
